Paper: PMC11233389 (part 5 of 9)
Gene lists read by software from the paper's tables and supplementary files (Rummagene). Names were converted to human gene symbols, whatever the organism studied; row order is not kept.

Column: 12031_2024_2236_MOESM10_ESM.xlsx-common_ave_AD6-geneName
Genes (2402): FTO, ARNT, DLG2, NPC1, ULK2, PDCD10, TMTC1, TTBK2, PTPRK, MYO10, DPYSL2, PDCD4, ATG16L1, LNPEP, ATP2C1, SASH1, BBOF1, SLC8A1, ATP2B4, ITFG1, ENAH, LUC7L3, CDK14, MAP3K1, ATF1, KIAA0319L, NRXN2, QDPR, XRRA1, BEND6, FAM135A, ZSWIM5, AP2A2, REPS2, DHRSX, HECW2, REPS1, DISC1, AGAP1, EHBP1, MSANTD3, VMP1, UNC13B, NCOA2, NEK7, TMTC2, PDE1A, UBE2K, ETNPPL, COG3, NF2, TSNAX, FBRSL1, PICALM, MITD1, CFAP54, MOBP, PEX6, CCNYL1, TUT7, KMT2A, TCF20, NECTIN3, NCKAP5, PTPRT, JAKMIP3, TMEM268, PHAX, ARID1A, UTP14A, PIP5K1C, ELP2, CLIP1, NOM1, CRBN, MTMR1, SENP2, CEPT1, RPRD1A, WDR27, SIRT5, KCNQ3, DOP1A, PDE7A, LRBA, SENP6, BIVM-ERCC5, PIGK, ZC3H14, SHTN1, LARP4, MAGI3, DTNB, NDUFA10, FNBP1L, NEK10, EFCAB13, PAIP2, ILRUN, SOAT1, PTPRA, RAB23, BACH1, YY1AP1, CUX1, DOCK1, CARNMT1, KIF1B, GNPTAB, DEK, CDS2, TRMT2B, CDC42BPA, ARMC8, NAA35, RHOQ, PSMA7, LOC127814297, UBE3D, RAPGEF5, B3GALNT2, KHDRBS1, CASK, CMPK1, PKD2, ITGB8, TOP1, IFT38, DOCK11, GOLIM4, SAAL1, FBXL13, CELF2, APP, SMCHD1, HERC1, BDP1, MAPK1, PPP4R3B, MAGI1, LRGUK, RALY, SPAG9, AP3S2, PIP4K2B, LGMN, GABRB2, ANP32E, MANBA, TSGA10, LMBRD2, DNTTIP2, CEP43, COPS2, MSH6, RNF169, RNF170, RICTOR, YME1L1, UBE4B, GOLM1, RC3H2, ZNF652, RMDN3, HSPA4, FBXL4, RSRC2, PTPRN2, CRACDL, METTL8, HMGCL, NLK, STOX2, EPB41L2, FUT8, MTM1, CACNA1A, TOM1L1, MYO9B, ABR, KRABD5, THAP4, VPS54, CDC14A, OTUD5, PSMA3, WDR7, EIF3H, ZDHHC20, COG5, LRCH2, BZW2, LRCH3, POGZ, SCAF4, DNAJC3, EML5, ADD1, RSL1D1, TASOR, CREBBP, MNAT1, GNAO1, ENOPH1, COBLL1, ZCCHC17, NASP, CRB1, AFG3L2, ZNF800, MTMR10, SLC2A13, RFT1, G3BP1, RFX4, AGGF1, AMD1, RAB6A, TMEM165, PLCH1, CBFA2T2, MTREX, ENOX1, CDC73, NR3C2, ZNF608, SPAST, BMPR1B, PPA1, DPYSL5, PXYLP1, CPSF6, SNX9, SAE1, COX7A2L, SERINC3, BLTP3A, DYNC2LI1, GPI, HPRT1, PSEN1, GPLD1, SPECC1L, TOX2, DNAAF9, NCBP3, CACNB4, ARMC2, MORN2, PCCB, AMN1, CFDP1, CNKSR2, GNAI2, ECD, CERS6, WASHC4, BIRC6, ZDHHC4, UBAP2L, CHD1, OPHN1, DPYD, ANKRD46, DYNC1LI1, MYO9A, RXFP1, SYT16, ZMYND11, PRDM2, PER2, SETX, SMC3, LPAR1, SATB2, SDCCAG8, STX17, VRK2, NFIB, LRCH1, CCDC14, ZMYM5, PHC3, AP3B2, GRM4, NCAM2, OXCT1, ABL2, HEATR5B, CIT, TBC1D2B, FAM20B, RC3H1, DNAJC1, OXNAD1, EPHX2, GSPT1, CACHD1, RNGTT, NDRG3, ZFX, NPM1, CACNA2D1, SLAIN1, TSNARE1, TMEM144, ERMARD, CERCAM, GLIS1, KIF3A, GALNT17, NFASC, PLEKHA5, SPART, IFT81, BCAS3, C5orf15, HDAC5, SSH2, CACNA1B, TNFRSF21, MSANTD3-TMEFF1, NDUFB2, ERCC4, MTUS1, DYNC1LI2, TNIK, P2RX7, AGPAT4, STXBP1, MAP3K5, BPTF, STK33, YAF2, SLC15A4, LPIN1, TBC1D1, SEC23IP, NALCN, UBR5, FOCAD, ARFIP1, APPL1, RTN4, ZNF407, YEATS2, PTBP3, GARRE1, GRK3, CEP350, FRY, UBA2, FGFR2, NEDD4L, ZNF841, MCF2, POLN, KANK1, DYNC1H1, CPLANE1, RNF111, TNKS2, SCFD1, RNPS1, PAFAH1B1, TYW1, ASXL1, RNF19B, TEX9, MTHFD2L, IMPG2, SANBR, FBXO7, TIAM1, BMPER, MIA2, COBL, MTMR3, NUP160, MEIS3, PITRM1, PI4KA, DZIP3, EXOC6, MTDH, RNF216, DNAAF5, RHEB, DYRK1A, RYK, FBXL20, UBAC2, PIKFYVE, CAPRIN1, HPSE2, FAM81A, SCAMP1, TMEM245, PAFAH1B2, CRIM1, FGD4, ZNF418, HIBADH, PSMB5, NAB1, FGFR1, C6orf136, DPY19L1, DST, PPP1R12A, RILPL1, ARL15, LDLR, HIPK2, CTCF, MIPOL1, JPH1, ZYG11B, GLG1, ACTR3B, MIB1, KCNT2, CAP2, MACO1, FOXK2, CNOT6, CYLD, CSNK1G3, PTPN3, TASOR2, TPP2, KAT6B, ARFGEF1, ZC3H12B, SLC24A2, UBE2V2, BOC, ACBD6, GABRG2, STRN, TPST1, NRIP1, ARCN1, TXNDC16, RIMBP2, DNM3, KIF6, CADPS2, FBXO16, CFAP97, USP10, STK3, CEP162, MED13, IQUB, ANKRD13C, ATE1, USP28, GGA1, GARNL3, CCSER1, MEGF10, FGGY, SETD3, FOXN2, SRSF4, CIBAR1, ASPH, RSRC1, DDI2, KANSL1L, BBS9, KCNMA1, CNST, RNF130, CNOT11, UBE2Q2, CCZ1B, ARID4B, ARHGAP17, DDX10, HAUS6, ZNF385D, GRHPR, PLXDC1, GDI2, RAB2A, SPHKAP, SUCLA2, LCMT1, NPHP4, ZNF782, CAPRIN2, EXOC2, TMEM132D, NDUFS3, GPC5, NIN, AKAP10, CDC27, LINS1, NMD3, SORCS1, ATP8B4, CHD1L, ADAM32, RSF1, PMS1, KCNH1, RPRD2, CLIP2, KLHL24, TRIP12, AP3B1, ZC3H6, ZMYM2, CCDC126, DDX46, MOB1A, SUSD1, FRMD4B, ACTN2, RASAL2, RASA2, CATSPERT, GABPB1, CAMSAP1, KIFAP3, DOCK4, NSFL1C, GET1-SH3BGR, TFDP2, HMG20A, PHF21A, TRIM33, MTR, TRMU, ZBTB49, BROX, SETD2, PDZD2, TRIM44, SAFB, YPEL2, ZMAT4, QKI, LRRC49, BRINP3, MAML2, SFI1, ATP23, NUP54, TSHZ3, APOOL, SND1, DSCAML1, GDAP2, PRMT5, SRGAP3, CEP85L, LAPTM4B, ZNF638, SNW1, GFM2, SLC20A2, PECR, SCD5, CDKL4, WDFY3, TANGO6, ATOSA, VPS37A, SMAD5, STXBP5, CREBL2, FBXO38, FGF12, SPATS2, MAP7, LCORL, ACER2, SEPTIN6, SRGAP1, GTF2H3, USP6NL, ZBTB46, CPNE3, EEFSEC, NOLC1, ZNF12, KLHL32, OSBPL2, EPB41L4B, RIMS3, POLR3G, CRPPA, ALG1, SPIDR, DRC1, STON2, SHOC2, SRFBP1, GLB1, MDGA2, PDHX, SUCO, LRRC37B, BMPR2, PRKCA, DIAPH1, CNTN6, DDHD1, ICA1L, TXNL4B, PCSK5, MRPS35, BRWD1, PDE4D, ELMOD3, NOPCHAP1, BTBD9, GAPVD1, FAM228B, ZEB1, CFAP210, TMEM131, KIDINS220, PPWD1, ANO6, CLEC16A, ANKRD42, FAT3, AKAP9, CNTN1, ITCH, EDC3, RMDN2, ARHGEF7, GPHN, ATAD1, GABBR2, POMT1, PIEZO2, TNRC6B, RUFY2, ACVR2A, ZFYVE26, TRIM24, TIPARP, CUL5, RPS6KA2, PRRG1, ANK3, MPP1, NPAT, INO80, TK2, DNAAF11, MTUS2, TM7SF3, PRKAA1, SLC7A8, NOL10, CRAMP1, NCOA6, CCDC171, DENND5A, MVP, MALT1, MYT1L, ZNF827, PEX1, AASS, BARD1, BCKDHB, WDR26, MNT, PHF8, SLX4IP, PDE4B, CNTRL, BCLAF3, ZNF124, ERCC6L2, KPNA5, VPS13C, CWF19L2, AFF1, POLB, SLC36A1, WWC3, FOXP1, SCAP, RCL1, PAK2, MLH3, SMARCC1, KDM8, CUL1, KDM5A, STXBP3, CPEB3, KIF20B, CADM2, VDAC3, PABPC1, CNOT6L, MRTFA, PSPC1, ABLIM1, MTRF1, AARS1, TAX1BP1, RFC1, IL1RAPL1, RHOBTB3, PNN, EXOC6B, SYNJ1, TRPC4, MTCL2, MAP3K9, NOL4, UPF2, GRM5, SBDS, MCU, USP24, CYP2J2, PLD1, ATR, FAM193A, ADCY1, DAPK1, USP45, COG6, CDC14B, APLF, DCLK2, SKAP2, MAPDA, ANK1, EXOC5, ME2, LRRFIP2, REXO4, XPO1, KDM1A, ZZEF1, CBFB, BRWD3, AXDND1, HECW1, GALNT18, TANC1, TNRC6C, SLC4A7, AFF3, SMAP1, PARG, PJA2, AMY2B, NDST3, RAPGEF2, TRA2B, FNBP1, GREB1L, DGKI, QRICH2, ASCC1, UTP4, TET1, ATP13A4, WDR1, CTNNBIP1, IRAG2, UTP25, ESCO1, MFSD8, SRBD1, USP33, RNF38, TIMMDC1, SAV1, SOX13, PDE7B, CCDC30, FBXW4, TXLNG, ST6GALNAC3, SRCAP, SLC33A1, PRKAG2, ATM, TNPO1, GOLM2, TMEM50A, DHX57, ATXN7L1, ZCWPW2, CAMSAP2, CYFIP2, ATRNL1, BMAL2, POU2F1, PLEKHM3, POU6F2, RAB7A, TPK1, POLR3C, METTL3, HOMER1, TMEM260, ILKAP, GNB1, SEZ6L, QTMAN, RPH3A, TENM3, PPP4R1, PLA2G4A, XRN2, ARNT2, EMSY, TMEM87A, SYNC, VPS35L, ZC3H7B, GABPB2, SORBS2, RBM41, ASB3, ATF6, SNX27, KMT5B, SLC30A4, FAM120B, ZMYND8, GRK4, REV1, MYO1E, SLC4A10, TMEM67, PPP3CC, TP53BP1, RHOT1, ASIC2, INTU, HUWE1, ELP3, PHTF1, SFMBT2, MCF2L2, STAU2, NBAS, ZDHHC21, TENM4, GLIS2, UBXN2A, ZBTB44, FAM13B, GAS7, AUTS2, KITLG, HECTD1, EGLN1, ITPR2, CARM1, SMARCA5, STK40, THSD1, PHACTR1, MKLN1, RIPK1, KIF2A, DNAJC16, PHF7, GABRG3, BICDL1, CCDC62, TTLL7, AFG2A, PREX2, PEAK1, UNC13C, ZC3H18, MARK1, ANKRD17, SLC38A1, M1AP, TMCC1, PMPCB, INTS6L, GPBP1, ITFG2, GCN1, PARD3B, TBC1D31, BTBD7, PTPRM, PCNT, SAP130, DERL1, AGK, PMS2, POPDC3, KCNH7, FAM171A1, GDAP1, UBE2D2, ECPAS, ODR4, CAPS2, ANGPT1, MAN2A1, C1QTNF3, DRC8, FGD6, ZNF644, OSBPL11, CEP70, OPTN, PSMA4, HEATR5A, ZSWIM6, ACP6, FRYL, SH3GLB1, PUM2, TSPAN15, LDB2, RIMS1, BBX, CDKAL1, STXBP5L, MAP4K3, UNC79, CNTNAP4, CSGALNACT2, CABYR, MINDY3, HTT, PDE3B, PCNX2, ADAMTS13, GUCY1B1, AK6, GABRA2, DDX17, SLC30A6, LPXN, TAOK1, DNAI7, JAZF1, MYO6, PIK3C3, MIGA1, SH2B2, ZNF521, DCAF13, CRKL, SLC25A24, AHI1, NELL2, RBL1, PLAAT1, RB1, ZNF609, PKN2, VPS53, CUX2, BAZ1B, CNOT10, SIPA1L1, NCOA3, RNASEH2B, SH3KBP1, CLIP4, RYR2, CCDC88A, NFKB1, SLC1A6, ZFAND6, PHF20, BTBD8, SCAF8, CNPY3, AKT3, ERBIN, ITIH5, CHD7, NADK2, TRAPPC11, GLCE, AMOT, PREX1, MTSS1, PPFIA1, MAP3K4, NEK1, TTC3, CLOCK, DOCK7, IFTAP, RBM6, CLASP2, COG2, GRB10, SUPT3H, MAD1L1, CABLES1, RNF13, FAM76A, ELK4, NRXN3, ZNF292, KCNH8, CDK8, ADAMTS17, SORCS3, NIPBL, ACYP2, GOLPH3, CA8, DGKE, OTUD7B, TBCE, HABP4, TRAPPC8, CTNND2, CEMIP2, RBM33, PTPN12, PPP2CA, PARM1, PNPT1, CDYL2, NLGN4X, BLVRB, DOCK3, SRP72, ADD3, ESRRG, SGMS1, CEP85, ZDHHC17, PMM1, IFT46, ABCD3, KCTD3, CHSY1, SEC62, MPHOSPH8, NAPB, CUL3, RAPGEF1, CCDC7, FSIP1, CNTN4, GFRA1, TANC2, ELF2, ABI1, ADGRA3, FNDC3B, SPAG16, SOCS7, DSCAM, FAIM, RNMT, NTRK3, CEP83, ARHGAP12, CLIP3, FKBP15, RNF4, COMMD1, ORC3, PLEKHM2, DNM1L, EVI5, PLPPR5, TTLL11, ATP2B1, PRKACB, ACOT8, ZC3H7A, NAV3, MBD5, TTL, TERF2, CFAP44, STX6, INPP4B, PPP1CB, PRPSAP2, RLF, GRIK2, ERBB4, PTPRR, SETDB2, KIAA0825, ASXL3, SLC16A14, KCNJ6, PAPOLG, ARHGEF28, ICE1, CDH20, ICA1, HACL1, HERC3, IFT74, WDR47, IPO11, SEMA4B, SHKBP1, CSPP1, PHF3, L3MBTL4, ATXN10, ZNF425, DHX34, KAT6A, PPM1D, MDN1, ATF7IP, PSMB1, SYMPK, JMJD1C, TARS3, SOBP, MARK3, RAD54B, REEP1, ATG2B, PGAP1, SLC37A3, ATG5, VAPB, BRAP, SLC38A9, PTK2, TRIM2, TAF2, EIF3M, DEPDC5, NDC1, ZNF142, SCYL2, DLGAP2, NCAM1, EPB41, AK5, SSR1, TCF12, LRRC4C, DENND4C, TBC1D22A, CHD2, FAM120A, ZFAT, ABCA3, CCSER2, PRRC2B, RNF149, SLAIN2, STX12, NCEH1, RBBP8, ZNF208, FGF14, ABCA10, WDPCP, WASHC2A, ZSCAN26, MRPL47, PRCP, SIN3A, SLC12A2, TASP1, CENPC, CDYL, TMOD1, MED13L, PTGES3, AMBRA1, NUDC, MORC3, TNPO3, NEO1, TMEM135, VCAN, FRRS1L, HIPK3, UBE3C, NCOR2, NAA16, SNX13, ATP5F1C, GMPS, USP31, AKAP7, RMC1, PRUNE2, SLC30A7, MED12L, BLTP1, ARHGAP21, STAMBPL1, DPY19L2, STK4, PHACTR2, RNF115, RASGRF2, ST7, AACS, STXBP4, TBC1D12, VWA8, VPS13A, SHC3, NUP42, LAMA2, ATP13A3, TXNRD3, CNTD1, USP25, RAB3D, SEC31A, KIAA1217, PAK1, SUZ12, NDFIP2, NIPSNAP2, MVB12B, ROR1, ASAP1, PCLO, DDX23, MPP7, IPO7, PHIP, AK9, MLLT3, PCMT1, BCAR3, USP8, SPG21, TMEM138, JARID2, FAF1, TMEM232, SUSD4, ADGRV1, RPS6KA3, PRUNE1, PPP4R3A, ZNF277, RIMKLB, IBTK, TOX, OGA, TM9SF3, RRAGD, SH3D19, CERT1, STAM, ZFYVE9, ATRX, PSMD5, NSD1, ARPC2, CCT4, SGPL1, PTP4A2, VRK1, SDF4, R3HDM1, KMT2E, L2HGDH, WDR31, SMYD3, PAK3, ABCB10, RUNX1T1, SSBP2, NUP98, SLC4A4, RCAN3, AP4E1, RANBP9, CPNE2, PRDM5, EXT2, ARHGAP32, CPD, KLHL3, ZNF483, TLE4, USF3, FAT1, TMED2, USP14, LDLRAD3, EPC2, MRS2, PIK3R1, GULP1, AKT2, ME1, MARK4, OTULIN, SLC38A6, FARSA, SORBS1, AEBP2, CARMIL1, PRDM4, ENGASE, SNX14, PSMD1, ADGRL3, SELENOI, DUSP16, CRYZL1, CTBP1, IQCK, TDRD3, UXS1, ZNF385B, CHAF1A, USP7, ABHD18, LZIC, DNMT1, SCLT1, ATXN1, PPP2R5C, CCT3, KTN1, NNT, SAMD4A, CYP51A1, ALMS1, SATB1, SHQ1, DCLK1, AKAP13, KAT14, MMP16, AGPAT5, ZNF532, NELL1, N4BP2L2, NCOA1, ST3GAL6, OSBPL1A, CAMK2A, PRKAR1B, KATNA1, TRMT11, IFT172, ASTN2, FIP1L1, GDA, ZNF254, USP37, HECTD4, EML6, PI4KB, MTCL1, MAP3K21, LCOR, UBE2R2, AIG1, RABGAP1L, PER3, CHMP5, EYA3, SLC5A11, TNFRSF11A, UGGT1, SBF2, PREPL, CHST15, ANO5, TRPC1, SNX25, SNX1, ANKIB1, MARCHF6, GRIN2B, APLP2, PARN, RALGAPA1, KLHL2, CCDC138, RAB11FIP1, RIT1, CFLAR, RNF24, GRM1, ADARB1, C2CD5, CAMK2G, ARMH3, ANKH, TAF1, NRCAM, MSRA, ARHGAP5, PDK1, UBQLN1, RPS6KB1, FBXO11, CEP128, BRAF, ANKAR, EHMT1, TRPM7, NR1D2, ZNF577, ELAVL2, FYB2, RALBP1, NPEPPS, JMY, ACER3, IFNGR1, ARIH1, RGS22, ASPHD1, EPRS1, DAP3, ZFPM2, TMTC4, STK10, CRLF3, FXR1, PITPNB, CAMLG, DDX1, CTNNA3, TADA2A, JAK2, KIF5C, ABHD2, MTMR12, PIK3CB, USP48, NSD2, CCP110, NKAP, ALDH3A2, PITPNA, PPFIA2, SPG11, GLRB, KATNAL1, COP1, INTS8, TIA1, PXK, CEP112, SLC9A8, MAPK8, CCDC91, AAGAB, IPO9, CDS1, ANKHD1, PGS1, TMTC3, KHDC4, ARHGEF9, NT5C3A, CGNL1, MBOAT2, GRM8, LONP2, SERGEF, METAP2, CACTIN, ZZZ3, AFDN, FBXO8, RBFOX1, PCCA, MTO1, UBE3A, PTPRD, ZNF766, AP5M1, GABRB1, TACR3, PAPPA2, SACM1L, AQR, SLC39A10, GALNT13, ZNF823, UIMC1, ESYT2, NT5C2, PRTFDC1, TBCEL, C2CD3, EEA1, ALS2, TMEM59, MAP3K13, TRIM9, BTBD10, FAM114A2, CACNB2, ABCD2, SYTL2, FHIT, CPQ, HTR4, ASCC3, DGKD, ZC3HC1, TLK1, ST18, SMAD4, C6orf89, PLEKHA1, CKAP5, LMTK2, SVOP, NUCB2, CNNM2, AAK1, ZNF44, UVRAG, GOSR1, GCLM, GPATCH8, ACAP2, CNTNAP2, RPRD1B, RPS6KC1, SNTG1, CDK17, HMBOX1, MICOS10-NBL1, TUBGCP3, ERI3, SCP2, GLS, PIAS1, TBC1D32, RALGPS1, SCAPER, CC2D2B, UBXN7, RANBP17, DNAJC6, RNF34, DENND1A, REL, PDIA3, GALK2, MYO5A, TPCN1, ERC2, DENND4A, MTMR7, LMBR1, FBXL5, RERE, TNRC6A, FLT3, SNX11, NAV2, APPBP2, EIF4G3, CDK13, RNF19A, PHLPP1, BLTP3B, NUP205, TBC1D8, DCAF7, LRRC40, TBC1D5, DMD, ARID1B, QSER1, NPAS3, SLCO1A2, UTRN, ZBTB11, CREBRF, DOCK9, SH3RF1, PANK3, OGG1, SPATA7, SPECC1, RBM25, DLAT, SLF1, GPALPP1, SYPL1, KIF5B, LMBRD1, PPP1R12B, RAPGEF4, IQGAP1, KCNN2, NEURL1, CAMK1D, MED23, RAB31, ANAPC2, SLC25A26, PIP4P2, COPG2, BTAF1, CNTNAP5, PALS2, XPO6, GRIA2, ATAD2B, DCAF6, PLOD2, DNAJC2, FBN1, AMZ2, SLC25A16, GPSM2, GRIP1, ATP9A, PDIA4, ORC4, MUTYH, SEPSECS, KHDRBS3, CWC22, FCHSD2, RUSC2, VAMP3, ART3, CBR4, PARP8, GTF2I, CTC1, ANKRD12, PKNOX2, ATP9B, CCDC25, LUC7L, DBP, ZBTB40, PCMTD1, ORC5, ORC2, RNPC3, TACC1, NFAT5, HAGH, DNAH6, RPSA2, ANXA7, DIS3L2, FAR2, CASP8AP2, ARAP2, RAB3IP, GIGYF2, USP34, OGDH, PPP2R2B, CSNK1G1, TUBGCP5, HDGFL3, RAD23B, NAXD, ZFYVE16, PITPNC1, REV3L, OCRL, LSAMP, MLLT10, CHD6, LNPK, WDR41, PDE8A, IREB2, NUP153, UBXN4, ABHD3, NME7, ANO10, SPEN, FANCL, TTC28, PRRC2C, DOCK5, MAST1, PCNX1, ZBTB10, FBXW7, LRPPRC, MAP2K5, BMAL1, GTF2F2, LRRC7, BACE2, XRN1, VWA3A, TCEANC, PCDH7, ST3GAL5, HACE1, CLHC1, CEP192, NDUFS1, MBTPS2, ANAPC4, POLI, MSH3, AVL9, MIER1, SLC41A2, DHX36, SLC45A4, TYRO3, KDM1B, DPP10, PTGR1, SYNDIG1, WAC, LIFR, SCAF11, STAU1, MCTP2, FBXL17, PPP1R9A, RDH11, TLCD4, RBAK-RBAKDN, ERC1, ZNF544, TBK1, DOP1B, ATP6V1A, POLA1, KIZ, STXBP6, SYTL5, ANKRD26, HLTF, MCCC1, GINM1, ZNF680, B3GLCT, NARS2, ATG7, NCKAP1, TRIM4, MPPED1, NPHP1, FER, MAP2K4, ATP11B, ARHGAP26, PSME4, GNB4, DNAI4, DROSHA, XPNPEP3, TRPC4AP, CTBP2, ITSN2, PKN1, PRKCE, PACRGL, TMOD2, CLK1, KANSL1, GNAQ, PCSK2, PPP1R21, CCDC9, PTBP2, ARID2, C10orf67, ANKS1B, NAPEPLD, NPAS2, SLC1A4, TMEM181, GSAP, STK39, PDS5B, EIF3D, SACS, ACACA, PIK3C2A, CYP2U1, CLPX, ARHGEF26, UTP18, KLHL7, CDIN1, THRB, ABCG2, CRYBG3, DGKB, RHBDD1, PATL1, DMTF1, NUP133, PARD3, MAGI2, BKGD, APBB2, SIK3, SEPTIN11, AKAP11, KCNAB1, MLIP, SAFB2, TCAIM, SEPTIN10, ZCCHC2, TOGARAM1, PHYH, CNTN5, TRNT1, KLHL8, SYNE1, DLG1, MAP9, FAM185A, PHLPP2, LYST, DGKH, ARPP21, PHACTR3, CNOT1, MACF1, FMNL2, PUM1, XPO5, WWP1, ARMC9, AFF4, NDFIP1, TBPL1, SOS2, ATP1B3, WDR20, VPS13D, AGPS, TULP4, TGS1, ACADM, KMT2C, SYCP2L, GPR137B, SRPK2, LUC7L2, PCM1, NEK4, KLHDC10, RSPO3, GON4L, KLHDC1, ADAM22, RAB3GAP1, PRMT8, DNAH14, CAMK4, PFDN2, LIMK1, SARNP, NTRK2, MFSD6, PRKDC, CHD9, CCDC3, CWC27, THADA, CADPS, GCC2, AKAP6, TFG, PAN3, ZNF148, DYM, FAM184A, SETBP1, HOOK3, DNA2, CCDC90B, HYCC1, NCOA7, TMEM161B, MAPRE2, BCL2L13, PRR14L, BCO2, TOP3A, CNOT7, CADM1, HIF1A, CEP95, HPS5, OAT, KIAA0319, CACNA1C, DHDDS, DYNC1I1, PDS5A, ATP8A2, SHANK2, TRRAP, ADAM10, UBP1, SOX5, CARF, TRDMT1, GALNTL6, RPS6KA6, NEMF, CCDC66, DNAJB12, NRDC, ZNF236, HFM1, SREBF2, PTTG1IP, SPAG1, EZH1, UBAP2, SH3GL3, RIC8B, CACNA1E, TBCD, AOPEP, RARS1, TXNL1, OMA1, CTDSPL2, SNTG2, ZKSCAN1, YTHDF3, CDKL5, LRRK2, MPDZ, PPIL6, PIK3CA, SLF2, RBM26, GAB1, GUCY1A1, FANCM, LARP1B, SIPA1L3, PAK5, ZGRF1, PTPN13, TSLIG1, PEX5L, LPIN2, DIP2B, RPS6KA5, TRPS1, DMGDH, PAPSS1, RIC3, ARID4A, SUV39H2, PANK2, KALRN, CAPZA1, ST7L, ZMYM4, BIRC2, SYN1, ATP6V1H, TJP1, VIRMA, DUS2, TIMM23, ARHGAP35, MGAT5, ARL3, TTC19, EPHX4, ITGA7, RABGAP1, VPS13B, RABEP1, TAB2, MCTP1, GPBP1L1, ULK4, SLC35F5, MSL1, PHF20L1, BNIP3L, SCARF1, PPP6R2, HMGCLL1, NHSL1, PPM1B, PSMD12, SEPTIN7, PPP6R3, PLPBP, TAMM41, WDR33, ACACB, UBE3B, PRMT3, ANK2, RIMS2, PTPN4, RASGRP1, PPIL4, KDM4C, BAZ2B, RB1CC1, FARP2, ST6GAL2, POLK, ARHGAP10, ZNF451, ATP5PD, BABAM1, MFF, NRXN1, RASA1, IDE, ZBTB35, USP32, APC, FRAS1, STAG1, CFAP43, PBRM1, SHPRH, ARHGEF12, KHDRBS2, UGGT2, DYNC2H1, HBS1L, STOX1, MIMS1, FCHO2, EPHA5, BMP2K, CTNNA2, NEK11, FAM193B, PRIMPOL, PRKCB, GIN1, UBE2G1, LRP1B, BANP, HAT1, YWHAE, FOXJ3, ALG8, MEMO1, ITPKC, ADGRB3, CHN1, SCN8A, KIF16B, IFT88, SGCD, CLNS1A, SP100, ADNP, DHX29, USP42, RBM39, TTC39C, ATP8A1, UBR2, MGA, SPATA6, HERC4, ZNF536, NSMCE2, CANX, TLN2, SMARCD1, SYT9, NIM1K, CPNE8, ZNF76, NF1, PFKP, SV2B, FASTKD1, GIT2, MYCBP2, CDH18, VPS50, AFTPH, PRELID2, NCSTN, TRIP11, CAPN7, USP54, DENND5B, GLCCI1, NCAN, ADCY9, LPGAT1, MFN2, RPAP2, CDKL3, TIPIN, ARFGEF2, GAS2, CSE1L, CCT2, HNRNPM, SWT1, UQCC1, PDCD11, TEX2, AGTPBP1, COX5A, ZCCHC7, PIK3R3, ATAD2, RNF10, WDR37, APPL2, HSPA14, TDG, ROBO2, TRIM35, FAM171B, ATP8B1, UCHL3, SCAI, ANKHD1-EIF4EBP3, PLPPR4, CHRM3, SNTB2, ZNF207, ZNF91, ANO4, ANKRD11, NFX1, KIAA1549L, UBR3, ACAD11, CEP170, SPPL3, EGF, FAM169A, SUN1, REEP3, DTNA, VEZT, DDX50, MAP4K5, FBXO9, TRAPPC6B, SLMAP, GLIS3, PPM1H, MYH10, METTL6, RANBP2, ACSL3, DIP2C, PPP5C, ZFR, BICRAL, NRG4, CDC42BPB, ZFAND1, NFATC3, ZNF74, SPATS2L, NEBL, ITSN1, C2orf42, TBCK, AP1G1, ABHD6, ATXN7, FECH, ZC3H13, GOLGB1, SLC60A2, HADHB, MRE11, AKTIP, KATNAL2, GKAP1, SYT1, SMG1, CSMD1, SENP1, DYNC2I1, EPS15, LRP6, ATF2, WASHC3, EP300, DAGLB, ZNF362, PAPOLA, DMXL2, ELL2, ATXN3, NSD3, PDE1C, PTPRO, SYN3, TRHDE, SEC63, ZNF66, DENND1B, STRN3, HMGCS1, LAMP2, AATF, TRIM37, WDR17, CCNY, AFF2, ATP6V0A1, CLASP1, FAM216A, PWWP2A, TRPM3, PALS1, ASH2L, PPIL3, PIBF1, MAPKAP1, PHKB, STT3B, CEP295, EMC2, FKBP8, CSMD3, RGS7, PPP2R5A, SMAD2, KCNQ5, RAB5A, CDK5RAP2, PUS7L, FNBP4, FAM13C, SKIL, ETFA, PEX3, PLCL1, TTLL5, TUT4, EFCAB6, PTN, HYCC2, COPG1, TTC13, RBM45, MAN1A2, RSU1, RNF138, SYN2, ZNF248, METTL25, GOLGA1, MGRN1, HERPUD2, SUPT20H, DLGAP1, GABRB3, ROCK1, SEC11A, PPP6R1, ABI2, ASH1L, TBC1D30, TUSC3, SLTM, PACSIN2, RBM23, COCH, SERPINE2, PINX1, AKAP12, ARL13B, BRD10, CNOT2, WAPL, LATS1, IARS2, HDAC9, SNX31, PRKD1, GPATCH2L, TBC1D14, EIF2AK4, FPGT-TNNI3K, ADPGK, STRBP, CSRNP2, GUCY1A2, SQLE, TRMT10B, ZHX3, PPP3CA, FMN2, NBEA, SP3, TSN, ATXN2, DPP8, TEAD1, UNC80, CACNA2D3, OPA1, CLTA, SMAP2, SEC24B, PSD3, MTA3, CABP1, GSK3B, CD99L2, HP1BP3, MAP4K4, KPNB1, MAPK9, EDIL3, RNF180, FAM117B, SNX6, DCUN1D4, UBR1, ADAMTS6, LARGE1, SPATA6L, CHM, LCLAT1, WDR44, CORO1C, INTS2, FCHO1, GDPD1, NAE1, USP9X, SIAE, TENT2, ABCA6, C10orf90, ZNF430, ZNF567, SLC9A1, EPB41L3, SLC6A9, RNF220, PIGN, ABCC1, PPP1R13B, UBN2, SUGT1, PIAS2, PHF12, CRYL1, SCMH1, ST8SIA1, BOD1L1, PTCD3, EPB41L5, FNDC3A, PPA2, EPHA6, NMT1, MIA3, GDAP1L1, POC1B, FANCB, GRIPAP1, TMEM116, YTHDC2, RTN1, PPHLN1, RELL1, FMN1, SLC16A10, HDAC11, RUNDC3B
